Paper: PMC5728719 (part 6 of 6)
Source: Rummagene, which extracts columns of genes from supplementary tables. Genes are given as human symbols even where the study used another organism, and not in the table's order.

Column: elife-28415-fig2-data1.xlsx-NT_v_HH15_Trailer_txt-Name
Genes (800): AANAT, ABCA1, ABHD3, ABI3BP, ABLIM2, ACP3, ACSBG1, ADAM19, ADAMTS10, ADAMTS19, ADAMTSL2, ADAP2, ADARB2, ADCY1, ADCYAP1, ADGRD2, ADPRHL1, ADRA1A, ADRA1B, ADRB3, AGMO, AGR2, AGR3, AGTR2, AGXT2, AIF1L, AK9, ALLC, ALX1, AMIGO3, AMPD3, AMZ1, ANGPT4, ANGPTL2, ANGPTL4, ANKFN1, ANKLE1, ANKRD13B, ANKRD13D, ANKRD29, ANKRD55, ANO1, ANO4, ANO6, ANO9, ANXA13, ANXA6, AQP12A, AQP5, ARAP3, AREL1, ARHGAP20, ARHGAP40, ARHGAP45, ARHGEF37, ARMC3, ARR3, ASB15, ASNS, ASS1, ASTN2, ATF3, ATP10D, ATP12A, ATP1B4, ATP2A3, ATP2C2, ATP6V1G3, ATP8B1, B3GNT4, B3GNT7, B4GALNT3, BAAT, BAIAP2L2, BARX1, BCAS1, BCL2L14, BEST3, BLK, BMP4, BMPR1B, BPIFB3, BPIFB4, BRD2, BRINP3, BTN1A1, C14orf39, C1QTNF6, C1S, C3AR1, C3orf52, CA12, CA7, CABCOCO1, CABP1, CADPS2, CALB1, CALCRL, CALD1, CALHM5, CALML4, CAP2, CAPN8, CAPSL, CATIP, CAV1, CBFA2T3, CBLN4, CCDC125, CCDC177, CCDC198, CCDC60, CCL4, CCNA1, CCR4, CD3E, CD80, CD83, CD9, CDH10, CDH13, CDH20, CDH6, CDH8, CDHR3, CDHR4, CEBPB, CEP135, CETP, CFAP161, CFAP44, CFAP65, CFAP77, CFD, CH25H, CHAC1, CHAT, CHGA, CHODL, CHRDL1, CHRDL2, CHRM3, CHRM5, CHRNA10, CHRNA3, CHRNA7, CHRNB3, CHRNB4, CIB1, CIMIP5, CKMT1A, CLBA1, CLC, CLCA2, CLDN4, CLIC3, CLSTN2, CLTRN, CLUL1, CLVS1, CNGB1, CNKSR3, CNRIP1, CNTFR, COL13A1, COL23A1, COL25A1, COL4A2, COL8A1, COLEC11, CORIN, CPA2, CPED1, CPO, CPZ, CRB2, CRHR1, CRP, CRYBB2, CRYBG2, CRYGN, CSRP1, CSRP2, CTNNA3, CTSS, CUEDC1, CX3CL1, CXCL12, CXCR4, CYP17A1, CYP21A2, CYP26B1, CYP2W1, CYP4F22, CYTH4, CYTIP, DACT1, DAW1, DCAKD, DCLK3, DCN, DDC, DDO, DDX4, DEFB1, DENND2D, DERL3, DHRS13, DHX58, DIPK2B, DIRAS2, DLG2, DLX1, DLX3, DLX5, DLX6, DMBX1, DNAH3, DNAH5, DNAI4, DNASE1L2, DNASE1L3, DOCK3, DOK5, DPYSL3, DRAXIN, DRD4, DRD5, DRP2, DSCAML1, DTX1, DTX3L, DYDC1, EBF3, EDA2R, EDIL3, EDN2, EFCC1, EGR1, EGR4, ELAPOR1, ELAVL2, ELAVL4, ELFN2, EMILIN3, EN1, ENDOD1, ENTPD3, EOMES, EPCIP, EPHA3, EPHA5, EREG, ERICH3, ERP27, ESAM, ESRP1, EYA1, EYA2, EYA4, F10, F2RL2, F2RL3, FAM13A, FAM13C, FAM162B, FAM181A, FAM3D, FAM47E-STBD1, FANCB, FASLG, FBLN5, FBXO40, FBXO43, FBXO47, FBXW4, FCER2, FDFT1, FES, FFAR4, FGF10, FGF16, FGF20, FGF5, FHL2, FLI1, FLT1, FOXC2, FOXG1, FOXI3, FOXO1, FREM2, FRMPD3, FSCN2, FSD2, FSTL3, FYB2, GAB3, GABRE, GADD45B, GADL1, GAL, GALNT17, GALNT9, GASK1B, GATA3, GATA5, GCNT4, GDF5, GFRA3, GJB1, GJB6, GLDN, GLIS1, GLIS3, GMIP, GNA14, GNG13, GPC3, GPD1, GPR139, GPR142, GPR20, GPR68, GPRC5B, GPX3, GRB7, GRIA3, GRIN1, GRIN2A, GRIN2B, GRIN2C, GRIN3A, GRIN3B, GRK7, GRM1, GRM3, GRM7, GSC, GUCY2C, GZMM, HAL, HAO1, HAO2, HAP1, HAPLN2, HARBI1, HAVCR1, HBZ, HEBP2, HEPACAM, HES5, HEYL, HHLA1, HMGCS1, HMX1, HMX2, HNF1B, HOXA3, HOXD3, HPS1, HPSE2, HRH3, HS3ST1, HS3ST4, HS3ST5, HS6ST1, HSD3B2, HTR1B, HTR4, HTRA3, HYDIN, IFITM3, IGFBP7, IHO1, IL10, IL13RA2, IL16, IL18, IL1RAPL2, IL2RG, IMPG1, INSC, IRF1, IRX1, ISL1, ISM1, ITGA6, IYD, JADE2, JAG2, JDP2, KANSL3, KCNA5, KCND2, KCNIP1, KCNJ16, KCNK10, KCNK3, KCNS1, KCNS3, KCNT2, KIAA0040, KIAA1671, KIF19, KIF26B, KLHL1, KLHL30, KLHL38, KYNU, LAD1, LAMA4, LAMB4, LAMC3, LAMTOR1, LCMT2, LDB3, LDHD, LGALS4, LINGO2, LIPI, LITAF, LMCD1, LMOD1, LNP1, LPAR3, LRAT, LRBA, LRRC17, LRRC2, LRRC32, LRRC38, LRRC43, LRRC56, LRRC9, LUZP2, LY86, LYPD6B, MAB21L2, MACC1, MAN1A1, MAP3K6, MARVELD3, MASP1, MC1R, MCTP1, MEGF11, MEIG1, METAP1D, MEX3A, MGAT4C, MGAT5B, MGP, MKX, MLC1, MLLT11, MLPH, MMD2, MMP2, MMP9, MOCOS, MPZL3, MSC, MSMO1, MSS51, MSTN, MSX1, MTTP, MUC5AC, MUC5B, MUC6, MUSTN1, MXRA5, MYF5, MYH7, MYO6, MYO7A, MYOC, MYOD1, MYOM1, MYOM2, MYT1, NADK, NANOG, NANOS3, NCAM2, NDST3, NECAB1, NEFH, NEK10, NELL2, NEU3, NEURL1B, NEUROD1, NEUROD4, NFIB, NFKBIE, NGEF, NGFR, NHERF4, NHLH1, NIM1K, NIPAL1, NKX2-8, NLRC3, NLRX1, NMNAT3, NMU, NNT, NOG, NOS1, NOX5, NOXRED1, NPAS2, NPBWR1, NPBWR2, NPFFR2, NPR2, NR1H4, NR2E3, NR2F1, NR3C1, NR5A1, NR5A2, NRG1, NRN1, NTMT2, NTRK2, NUAK2, NXNL1, NXPH2, NYAP2, ODF2L, OGN, OLIG3, OPN5, OR11A1, OTC, OTOG, OTOL1, OTOR, OVCH2, P2RY4, P4HA3, P4HTM, PADI3, PAFAH2, PAK5, PANX3, PAQR7, PCARE, PCDHA11, PCP4, PDCL2, PDE1A, PDE1B, PDE4D, PDE8B, PDLIM1, PDLIM3, PERM1, PERP, PGBD5, PGC, PHKB, PIEZO2, PJVK, PKD1L3, PKIB, PLA1A, PLB1, PLCB2, PLCXD2, PLEK2, PLEKHD1, PLEKHH3, PLEKHN1, PMEL, POPDC1, POPDC3, POU4F3, PPARGC1A, PPDPFL, PPFIA2, PPP1R17, PPP1R1C, PPP1R36, PPTC7, PRDM12, PRDM16, PRDM8, PRKCH, PROCA1, PROK1, PROK2, PRRG3, PRRX1, PRRX2, PTCHD1, PTN, PTPN6, PTPRE, PTPRK, PTPRQ, PTPRZ1, QRFPR, RAB25, RAB43, RAB44, RAC2, RAD9B, RAMP2, RANBP3L, RARA, RASGRF2, RASSF6, RAX, RBBP8, RBBP8NL, RCCD1, RDH5, RET, RFLNB, RFX4, RGS1, RGS22, RGS3, RGS7, RGSL1, RHBDL3, RHOBTB1, RIC3, RIPOR2, RIPPLY2, RIPPLY3, RNF212, RNF213, RPE65, RSAD2, RSPO3, RTN4RL1, RYR3, S1PR4, SACK1C, SAMD11, SAMD5, SCG3, SCML4, SCN2A, SCNN1B, SCTR, SDCBP2, SELENOI, SEMA3B, SEMA3G, SEMA6B, SERPINB2, SFRP5, SFT2D1, SH2D4A, SH3RF3, SHH, SHISA3, SHISAL1, SHOX2, SIAH3, SIX1, SKAP1, SLA, SLAIN1, SLC12A1, SLC14A2, SLC16A12, SLC20A2, SLC26A6, SLC27A6, SLC30A10, SLC38A4, SLC38A6, SLC39A12, SLC45A3, SLC5A1, SLC5A12, SLC5A8, SLC6A11, SLC6A12, SLC6A17, SLC6A18, SLC7A11, SLC7A14, SLC8A1, SLC8B1, SLCO2B1, SLITRK3, SMOC2, SNAI1, SNRK, SNTA1, SOD3, SOST, SOWAHA, SPAM1, SPINK7, SPON2, SPTBN5, SPTLC3, SRL, SRMS, SSTR3, ST18, ST8SIA6, STARD10, STC1, STK31, STOM, SULT1C4, SVOPL, SYNDIG1, SYT8, SYTL3, TAGAP, TAGLN, TAGLN3, TAL2, TAP1, TBR1, TBX18, TBX2, TBX3, TBXT, TCF21, TCN2, TDRD5, TEKT5, TELO2, TENM2, TFPI, TG, THSD7A, TLR3, TLR4, TLX1, TM4SF19, TMC1, TMEM163, TMEM196, TMEM207, TMEM82, TMEM88, TMPRSS4, TNFRSF8, TNFSF8, TNNI1, TNNT2, TNNT3, TOM1L1, TOPAZ1, TPBGL, TRAPPC3L, TRIL, TRMT9B, TRPC5, TRPC6, TRPC7, TRPM1, TSC22D3, TSGA10, TSHZ2, TSPAN10, TTLL2, TWIST1, TXK, TXLNB, UBXN11, UGT8, UNC119, UNC13D, UNC5A, UNC5B, UNC93B1, UPK1B, USH1C, USH1G, VEGFD, VIL1, VIP, VIT, VWDE, WDR17, WDR72, WFDC1, WIF1, XIRP1, XK, XPNPEP2, XRRA1, ZIC3, ZNF541, ZNF704, ZPBP

Column: elife-28415-fig2-data2.xlsx-In_Vivo_vs_In_Vitro-Name
Caption: when we compared in vitro versus in vivo neural crest cell gene expression profiles (**Figure 2—source data 2**)  Single-cell RNA-seq differential expression gene list comparing in vitro and in vivo cells.Differential expression threshold was set at log2 FC greater than 2 or less than −2 and adjusted p value less than 0.05
Genes (836): AANAT, ABCA12, ABCA7, ABHD3, ABHD8, ABI3BP, ABLIM2, ABLIM3, ACKR5, ACOT11, ACSL5, ACTG2, ADAMTS10, ADAMTS19, ADAMTSL2, ADAMTSL3, ADCY2, ADCYAP1, ADGRA2, ADGRB3, ADGRG2, ADGRL4, ADHFE1, ADORA2A, ADPRHL1, ADRA1B, ADRB3, AFAP1L1, AFF3, AGR3, AGTR2, AGXT2, AIF1L, AIRE, AKAIN1, ALLC, ALPK2, ALX1, AMER1, AMIGO3, AMPD1, AMPD3, ANGPT4, ANKDD1B, ANKFN1, ANKK1, ANKLE1, ANKRD13D, ANKRD29, ANKRD55, ANO1, ANO4, ANO6, ANO9, ANTXR1, ANXA13, ANXA6, AOC1, APBB3, APLNR, AQP1, AQP3, AQP5, ARAP3, ARHGAP22, ARHGAP25, ARHGAP40, ARHGEF37, ARRDC4, ART4, ASB12, ASS1, ASTN1, ATP10B, ATP10D, ATP12A, ATP2A3, ATP4B, ATP6V1G3, ATP8B1, B3GNT7, B4GALNT3, BAAT, BACH2, BARX1, BATF, BEST1, BEST3, BLK, BLNK, BMP2, BPIFB4, BRD2, BRDT, BRINP3, C14orf39, C1QTNF12, C1QTNF6, C3AR1, C3orf52, C6orf58, C7, C9orf152, CA12, CA6, CABP1, CACNA1H, CACNA2D3, CADPS2, CALB1, CALCRL, CALD1, CAMKK1, CAPN13, CAPS2, CARD11, CARMIL3, CASR, CATIP, CAV1, CBFA2T3, CBLN4, CCBE1, CCDC125, CCDC177, CCDC198, CCDC33, CCDC60, CCL4, CCM2L, CD226, CD34, CD80, CD83, CD9, CD93, CDH10, CDH12, CDH5, CDH6, CDHR2, CDHR4, CDKN1A, CEBPB, CELSR1, CELSR2, CETP, CFAP44, CFAP99, CHAC1, CHGA, CHGB, CHRD, CHRM3, CHRNA10, CHRNA3, CHRNA6, CHRNA7, CHRNB3, CHST9, CIB1, CIDEA, CIMAP2, CIMIP5, CLC, CLCA2, CLDN11, CLDN4, CLUL1, CNGA2, CNGB1, CNTFR, CNTN3, CNTN6, COL13A1, COL16A1, COL23A1, COL25A1, COL4A1, COL4A2, COL8A1, CORIN, CPA2, CPED1, CPLX1, CPN1, CPO, CPXM2, CPZ, CRABP2, CRB1, CRHR1, CRNN, CRP, CRYBB2, CRYBG2, CSF1R, CSMD3, CSPG4, CSRP2, CSRP3, CST7, CXCL12, CXCL8, CYFIP2, CYGB, CYP21A2, CYP4F22, CYTH4, CYTIP, DACT1, DCAKD, DCN, DDO, DDX4, DEFB1, DERL3, DHRS13, DIRAS2, DLGAP2, DLK1, DLX1, DLX3, DLX5, DLX6, DMBX1, DMRT2, DNAH14, DNAI4, DNASE1L2, DOK5, DSP, DUSP6, DYDC1, EBF3, EDA2R, EDIL3, EDN1, EDN2, EFHC2, EIF5B, ELK3, EMCN, EN1, ENDOD1, ENPP3, ENPP7, EPHA3, EPHA5, EPYC, ERC2, EREG, ERG, ERN2, ERP27, ESAM, ESM1, ESYT3, EYA1, EYA2, EYA4, EZR, F2RL2, FA2H, FADS6, FAM124A, FAM13C, FAM162B, FAM3D, FAM47E-STBD1, FAM53B, FAM81A, FANCB, FBXO40, FBXO43, FBXO47, FCER2, FES, FEV, FGF10, FGF18, FGF20, FGF4, FGF7, FGF8, FLI1, FLT4, FOXC2, FOXG1, FOXI3, FOXL2, FOXO1, FREM1, FREM2, FSCN2, FST, FSTL3, FSTL5, GAB3, GABRA6, GABRE, GAD2, GADL1, GALNT9, GATA4, GATA5, GATA6, GC, GCNT4, GDF2, GDF5, GGT5, GJA4, GJB6, GJD4, GLIS1, GLIS3, GMIP, GNA14, GNAZ, GPC3, GPR139, GPR143, GPR151, GPR156, GPR20, GPX3, GRB7, GREM2, GRHL2, GRIN1, GRIN2A, GRIN2B, GRIN2C, GRIN3A, GRIN3B, GRM1, GRM3, GRM5, GRM7, GSC, GSG1L, GSTA3, GYPC, GZMM, HAND1, HAO2, HAPLN1, HBZ, HEPACAM, HEPACAM2, HES5, HEYL, HGFAC, HHEX, HHIPL2, HHLA1, HIC1, HLX, HMX1, HMX2, HPGDS, HPS1, HPSE2, HRH1, HRH3, HS3ST5, HSD17B2, HSD3B2, HSPB1, HTR1B, HTR1F, HTR6, HTRA3, HYDIN, IGFBP7, IGSF1, IGSF5, IHO1, IL10, IL17REL, IL18R1, IL1R2, IL2RG, IMPG1, IMPG2, INPP4B, ISL1, ISM1, ITGB2, ITGBL1, JADE2, JAK3, KAZALD1, KBTBD12, KCNE4, KCNF1, KCNH1, KCNJ16, KCNJ6, KCNK3, KCNS1, KCNS3, KCNT2, KCNU1, KDR, KIF19, KIF26A, KIF26B, KIF6, KIRREL3, KITLG, KLHL1, KLHL31, KLHL38, KLHL4, KLHL6, KRT4, KRT5, KRT78, KRT8, LAD1, LAMA3, LAMA4, LAMB3, LAMB4, LAMC3, LAPTM4B, LCMT2, LDHD, LGALS4, LHX2, LHX6, LINGO2, LINGO3, LIPG, LITAF, LIX1, LMCD1, LMO2, LMOD1, LMOD2, LMX1B, LNP1, LOXL4, LPAR1, LRIT3, LRRC17, LRRC32, LRRC74B, LRRC9, LUM, LUZP2, LYPD6B, MAB21L2, MAB21L3, MACC1, MAL, MAN1C1, MAP3K6, MAPK13, MASP1, MAT1A, MC3R, MCOLN3, MCTP1, MCTP2, MECOM, MEF2C, MEGF11, MEGF6, MEOX2, METAP1D, MGAT4C, MGAT5B, MKX, MLANA, MLC1, MMP2, MMRN2, MOCOS, MPEG1, MSC, MTMR12, MTTP, MXRA5, MYCT1, MYF5, MYH13, MYH14, MYL1, MYL2, MYO15A, MYO7A, MYOC, MYOM1, MYT1, NAALAD2, NANOG, NCAM2, NDNF, NDRG4, NEK10, NEU3, NEURL1B, NEUROD1, NEUROD4, NEUROD6, NFAM1, NFKBIZ, NGFR, NHLH1, NINJ2, NIPAL2, NKX2-5, NKX2-6, NKX2-8, NLRC3, NODAL, NOS3, NOXRED1, NPBWR1, NPFFR2, NPHS2, NPR2, NPY, NR1H4, NR2E3, NR4A2, NR5A1, NRCAM, NRG1, NRN1, NRP1, NRXN3, NTMT2, NTNG1, NTRK2, NTS, NTSR1, NXPH1, OBSCN, OGG1, OPN5, OSGIN1, OSR1, OSTN, OTC, OTOA, OTOF, OTOG, OTOP1, OTOR, P4HTM, PABPN1L, PADI3, PAFAH2, PAH, PAMR1, PAPLN, PARM1, PAX1, PCDH15, PCSK5, PDE1B, PDE4D, PDE8B, PDGFB, PDGFD, PDLIM3, PDZK1IP1, PERP, PGC, PHACTR1, PHEX, PIGR, PIM1, PINLYP, PITPNM1, PKIB, PLB1, PLCB2, PLCXD1, PLEKHA2, PLEKHH1, PLVAP, PMEL, PNMT, POPDC1, POPDC2, POPDC3, PPARGC1A, PPDPFL, PPM1J, PPP1R17, PPP1R1B, PRDM12, PRDM16, PRDM8, PRKAA2, PROC, PROK2, PRRG3, PRRG4, PRRX1, PRRX2, PSCA, PSTPIP1, PTCHD1, PTPN3, PTPRB, PTPRE, PTPRK, PTPRZ1, RAB25, RAB37, RAMP2, RANBP3L, RASD2, RASGRP3, RASSF5, RASSF6, RAX, RBBP8NL, RBM47, RCSD1, RDH5, REM1, RET, RFLNB, RFTN1, RFX4, RGS1, RGS3, RGS7, RHBDL1, RHBDL3, RHBG, RHOBTB1, RHOV, RIBC2, RIMS3, RNF150, RNF17, RNF213, RNLS, ROS1, RPRML, RSAD2, RSPO3, RTN4RL1, RUNX1T1, RYR3, S1PR1, S1PR4, SAMD11, SCEL, SCN2A, SCN3A, SCNN1B, SCRG1, SCUBE2, SDCBP2, SEC16B, SEMA3B, SEMA3C, SEMA3E, SEMA3G, SEMA6B, SERINC4, SGIP1, SH2D4A, SH3BGRL2, SH3GL3, SH3TC1, SHH, SHISA2, SHOX2, SIGIRR, SIM1, SIX1, SIX6, SKAP1, SLA, SLC12A1, SLC13A5, SLC14A2, SLC16A12, SLC17A8, SLC25A12, SLC25A40, SLC25A47, SLC26A6, SLC27A6, SLC2A5, SLC30A10, SLC34A2, SLC35F4, SLC38A4, SLC38A6, SLC39A12, SLC46A2, SLC4A9, SLC5A12, SLC5A7, SLC5A8, SLC6A11, SLC6A12, SLC6A17, SLC6A4, SLC6A7, SLC8A1, SLC8B1, SMAD6, SMOC2, SMYD1, SNAI1, SORCS3, SOWAHA, SOX2, SPINK5, SPINK7, SPON2, SPRY2, SPRY4, SPTB, SPTLC3, SPTSSB, SRMS, SSTR1, SSTR3, ST18, ST8SIA6, STAB2, STARD10, STEAP4, STK31, STMN2, STOM, SULT1C4, SUSD4, SVOP, SVOPL, SYNDIG1, SYNPO2L, SYT2, SYT4, SYT8, TACR3, TAFA1, TAGAP, TAGLN3, TAT, TBX18, TBX2, TBX20, TBX3, TBXT, TCF21, TCTN3, TENT5D, TEX36, TFPI, TG, TGFBR2, TGM2, TGM4, THSD7A, TLR3, TLR4, TLX1, TLX2, TMC1, TMC3, TMEM163, TMEM204, TMEM207, TMEM268, TMEM81, TMPRSS3, TNFAIP3, TNFRSF8, TNMD, TNNI1, TNNT2, TNR, TOM1L1, TOPAZ1, TOX, TP63, TRAF3IP3, TRIL, TRIM27, TRIM55, TRPC7, TRPM1, TRPV1, TRPV4, TTN, TWIST1, TXLNB, UAP1L1, UBASH3A, UGT8, UNC45B, UNC5A, UNC5B, UNC93B1, UPK1B, UPK3B, USH1G, VCAM1, VEGFD, VGLL1, VGLL2, VIL1, VIPR2, VSTM2A, VWA1, VWA2, VWA3B, WDFY4, WDR17, WDR72, WEE2, WFDC2, WIF1, WIPF3, WNT5B, XRRA1, ZHX3, ZNF541, ZNF804B, ZP4, ZPBP, ZPLD1
